Source: Rummagene, which extracts columns of genes from supplementary tables. Genes are given as human symbols even where the study used another organism, and not in the table's order.

Genes (95): ITCH, YTHDF3, SCN1A, DDX3X, NUP160, PAXIP1, ATG14, SCN9A, TUBB6, FKBP1A, FGF14, CALM2, DLG1, ULK2, FZD4, CLIC4, ERCC4, RAB14, FZD5, SRPK2, SCARB2, TRA2B, WNT2B, CMTM6, RBBP8, CD47, ERBB3, WASF3, WRN, NDEL1, DYNLL1, LYN, RAB12, PDHA1, PIK3CB, SH2B3, SCN3A, PIK3C2A, RAB3B, PLCB1, CD36, GRIN2A, FGF11, DDX6, PPP2CB, GRIA2, DLG2, RAB30, FZD6, DAB2, EREG, ATP11A, GABRB2, GRIA1, ABI1, RFC5, RAB22A, GNAO1, DCP2, CALB1, CRK, AGO2, NRG4, PRKCE, LRP6, PRKD1, GABRG1, PRRG4, KITLG, CLASP1, IRS1, PAFAH1B1, FER, ERBB4, CNOT6, TAOK1, BRCA1, IGF1, RAB9B, ELL2, RAD21, GFPT1, SH3KBP1, RC3H1, BST1, RAP2B, ABL1, PTPRJ, AFF1, CLIP1, CBX5, CNOT7, POLK, MLLT3, CFTR
Column: Table_1.docx-0-Symbol
Caption: PRKD1. And the information of these key genes from mcode screening was exhibited in **Table S1**  Click here for additional data file

Paper: PMC8323470
